Paper: PMC11799843
Source: Rummagene, which extracts columns of genes from supplementary tables. Genes are given as human symbols even where the study used another organism, and not in the table's order.

Column: EFS2-23-e9209-s001.pdf-93-D2
Genes (5): ACKR2, DIO2, CD1A, MAB21L3, CD1D
